Paper: PMC7890274
Source: Rummagene, which extracts columns of genes from supplementary tables. Genes are given as human symbols even where the study used another organism, and not in the table's order.

Column: JCSM-12-209-s007.xlsx-D17_mRNAs_vs_Proteins-Gene_IDs
Caption: identified dysregulations being 46 (|log2FoldChange| ≥ 0.4 and adjusted P value ≤ 0.05, Figure **S6**)  Table S6. Supporting Information  Click here for additional data file
Genes (511): IDI1, COL11A1, CRMP1, PCNA, CRIP2, COL5A1, P3H2, TIMM9, CCDC12, ME1, ALCAM, JUP, RBPMS, GTF2H2, RPL9, EXOSC8, MRTFA, GPHN, TGOLN2, PLBD2, XRCC4, ATP2A2, CYB5R1, LARP1, RPS4X, COLEC12, FHAD1, CD63, CNN3, CAMSAP1, ETV6, RAPH1, CRABP1, SDAD1, KRT18, HPRT1, RNF113A, FBLIM1, GFPT1, COL2A1, SLC25A1, SSU72, STXBP2, NOB1, CBR1, GALNT7, FYCO1, IFITM1, HSD17B12, VTN, PLOD2, JPT2, ATAD3B, LOXL2, WIPF3, STT3A, TMEM65, UROS, EHD4, BRI3BP, IPO7, PFKP, TES, CISD2, DIAPH2, RRM1, DDX18, RBBP4, DIP2C, POLB, CASP9, EPRS1, CDK2, CARHSP1, RIDA, SH3PXD2B, HSPA13, MYBBP1A, RNASEH2B, ACOT9, RPRD1A, MRTFB, EHMT2, LIMD1, MYD88, DCLK1, SLC2A1, CSRP2, FHOD1, ME3, FECH, M6PR, AVEN, EPHX1, TWSG1, ABCE1, TNN, SPATS2, EPS8, POGLUT1, HMGN5, DPYSL4, HSPA5, PSMD10, NXN, BCL9, TUBB3, SLC7A1, ALDH1L2, UNC119B, COPG2, COL1A2, ABCD3, RALGPS2, SERPINB6, P3H4, MANF, ADK, NID2, SLC7A5, LPP, PALMD, DHFR, ACO1, LSS, KIF2A, BCAR1, ATP1B3, NGFR, PDCD11, COL4A2, DPP7, TCEAL4, BCOR, IDH3A, PSPH, HIBCH, EIF2S3, CACNA1S, BLVRA, UCHL3, TAX1BP1, IDH3B, POLR1G, SLC25A5, CMSS1, UCHL1, OXSM, TARS1, MYBPC2, LYPLA2, ACTN4, STXBP3, INPP5F, FAH, WARS1, DCHS1, PYGB, CKM, MUC19, PCK2, RRP7A, SACK1H, SHD, MTHFD1L, TMED8, AIMP2, FDPS, ALDH6A1, PAIP2, ZFYVE19, BCS1L, UBE2J1, PDIA3, PAWR, POFUT2, COMT, LARS1, ZEB2, QNG1, SEL1L, HSPB1, DNAJC3, POLA1, DNASE2, TRIR, DNMT3A, EPHA3, SYNPO, RPS6KB1, CBS, ARSB, EPB41L3, RAB10, SETD1A, ASNS, RTCA, ARHGDIB, TNIK, SQSTM1, PLCG1, STAM2, CNTNAP1, PCYOX1, PPP2R1B, GPC1, FTH1, TSFM, ANO10, MARCKSL1, IGFBP3, TCF4, DST, ATP1A1, CDV3, DPH5, PHGDH, SUOX, BCKDHA, CSTB, NDUFAF2, APP, PUS1, RTN3, GPT2, EBNA1BP2, TATDN1, MED24, EMILIN2, ADD1, CMBL, DPYSL5, HMGN3, AHNAK, DNAJA1, TUBB, TXLNG, EIF1B, GOT1, TUBB4B, TCAF1, ATAD1, ABLIM1, DNAJB11, CKMT1B, S100A6, CRELD2, ERP29, GABARAPL2, KRT7, RAPGEF1, EIF2S2, CYRIB, ERP44, TUBA1A, BDH2, ATXN2L, ITPR3, RCL1, COTL1, PAFAH1B3, ACTA1, LMO7, RRP12, RTN4, NCK2, SYTL4, RPL17, XXYLT1, GTPBP8, PIGS, ACTR1A, SEC63, AK2, HSPA1A, NEDD4L, ACLY, MTDH, SRPRB, AQR, BCAT1, PRDX4, HAT1, FBL, PODXL, NIFK, BAG2, SGTB, RPS18, CLYBL, HK2, ATF7IP, C9orf78, ZNF609, TPPP3, MTCL3, EML3, HYOU1, CALM1, EPN2, LONP1, SSR1, PXDN, RCC1, MTPAP, COA7, RPL22L1, IDH1, ARHGEF2, SH3BP1, ANXA3, MED1, GNAI2, SLC3A2, KRT6A, FOXO1, AARS1, MCM4, NOL6, CYP2S1, KRT19, CLIP2, RPF2, TFAP2A, MIS12, SLC1A5, HS6ST2, CLIC4, SELENBP1, CTSZ, SHMT2, PLD3, TGFBI, MRI1, FHL2, TAOK2, EZR, SERF2, POLD1, SPCS2, TLN2, PSAT1, MRE11, DKC1, RCN3, ITGA1, SETD7, FARP1, IARS1, MOV10, DCTPP1, BORCS6, SESN2, SETD3, PTPRS, SELENON, MYLK, ACSS3, HACD3, PYCR1, RPN1, SACS, ISYNA1, TM9SF1, CCDC59, NID1, PPME1, CARS1, EEF1E1, OXCT1, RAB9A, VWA8, NME2, STMN1, NENF, ACADM, PYM1, GRB10, PPM1B, BAG1, NIPSNAP1, COQ8A, DNAJC10, ETF1, SYNE2, ARMC9, GID8, TIMM44, PPIB, HM13, ICAM1, CNP, DSG2, ZFP42, FAM169A, ZNF622, PRPF39, WDR74, SDK2, ASS1, MBOAT7, NSA2, NOL4L, PPP6R1, BIN1, SNCG, PDS5B, ARL8A, PPIC, USP25, RAP1GDS1, DDAH2, TTYH3, CTSL, PHIP, GNAI1, HAUS7, LIG1, LUZP1, RNF220, PYGM, ANP32B, SMTN, TMSB10, GHITM, HINT2, IGFBP2, OSBPL3, LYPLA1, RAB12, HSPA9, LCP1, SAFB, ANXA4, AFDN, TAGLN2, CGGBP1, HMGCR, HSP90B1, TCEA1, NAA50, GPX1, TNNI2, MTIF2, PREPL, SDSL, EXOSC6, TACC2, CANX, ACAT2, SCAMP1, PATJ, ANK3, COL12A1, ALDH1B1, ABCB10, RRS1, YARS1, UTP11, POGLUT2, SORCS2, NDUFV2, DDX21, YBX3, STK39, AK6, ASAH1, CAVIN4, FKBP7, DNAJA3, CASP3, PNPLA8, NARS1, ENDOD1, SLC12A7, CXXC1, QSER1, PON1, NSMCE1, NUCB2, CSPG4, GSDME, MYL6B, MAGED2, LGMN, METTL13, PDIA6, RBP1, PECR, SH3KBP1, NHERF1, ZCCHC8, FLNB, PGM1, TRIM71, KRT16, POR, MTHFD2, SRFBP1, ITSN1, REEP5, SORBS2, GAA, PHLDB1, HMGCS1, TOM1, MORF4L2, GLIPR2, NAA35, SETD2, EEF1A2

Column: JCSM-12-209-s007.xlsx-Comparison_with_Pescatori_et_al-Official_Gene_Symbol
Caption: identified dysregulations being 46 (|log2FoldChange| ≥ 0.4 and adjusted P value ≤ 0.05, Figure **S6**)  Table S6. Supporting Information  Click here for additional data file
Genes (252): CCNG2, MYOG, CKAP4, IRF7, HLA-DPB1, TUBB6, C1QB, MACF1, MYL4, LUM, SLC25A4, ELN, C1QA, KCNJ12, LMOD1, FBN1, DCXR, DLAT, VCAN, CCND2, TKT, CFHR1, SLC25A11, FBP2, TGFB1, CCL2, C1R, EFEMP1, PLN, ITGB2, IDH3A, CLIP1, NID2, TUBA1C, IFI44, ANXA1, HLA-F, LGMN, COL15A1, CHRNA1, SPARC, LGALS3BP, HLA-DQA1, AQP4, PDK2, CD44, PYGM, UCP2, KLF10, HLA-DRB1, CD74, ACTN1, LOXL1, COL1A2, MIF, MYL6, SNTA1, OXCT1, SUCLG1, TBCB, VIM, SERPINE2, ETFDH, CILP, TGFBI, TUBA1B, GPD1, SLC25A6, CSF1R, EFEMP2, COL4A3, HADHA, GADD45A, HLA-E, IRS2, RYR1, C4A, FBLN1, CFH, ENO3, DMD, VCAM1, MYBPH, C1S, ACTN2, IFITM1, HLA-DQB1, CD14, NES, MYH3, THBS4, KCNJ2, NDUFS7, CYC1, S100A10, CDK4, CALD1, PGAM1, BGN, TUBB4B, PFKFB3, ACADVL, HMGCS2, LY96, PHKG1, TGFB3, A2M, ALDH6A1, HLA-C, ACTR3, ACADM, KCTD12, SPP1, ALDH5A1, CD99, COX6A1, LAMB1, PLA2G2A, FHL3, LAMA2, SLC39A6, TPSAB1, OGDH, HADHB, TLR7, B2M, ACTC1, CD9, ECI1, FSTL1, COL5A2, PLSCR4, COL3A1, COL4A1, HLA-DMA, SDC2, LPL, GAMT, COLEC12, GYG1, MMP2, IGF1, MLYCD, IGF2, SUCLG2, IL13RA1, SERPINH1, CALR, ANXA5, MGP, MYH8, IFI16, LAMB2, CACNA1S, LOXL2, ASPN, CNN3, IFI6, COL18A1, COL5A1, ACOT2, CXCL12, IFITM2, P4HA2, COL6A1, UCP3, HLA-G, MYL9, PGAM2, THBS2, ACO2, COL1A1, LPIN1, PLEC, GPC4, SCN1B, ARPC1B, SVIL, THY1, MYOD1, ACSL1, APOC1, MYBPC2, NRAP, ACAT1, COL6A2, CMTM6, C3, FABP3, MEF2C, CKB, ARPC3, PCOLCE, COL4A2, ACTR2, TIMP1, F13A1, TUBB3, CLEC2B, ACTB, PGM1, CD63, SGCE, ADAM10, CXCL14, MYL5, IFITM3, PHKA1, FKBP1A, PFKM, HOMER1, SMAD1, IGFBP4, DCN, LAMA4, MAOB, ALDH2, FN1, IFIT1, COL6A3, TIMP2, CDKN1A, CA2, PXDN, TUBA1A, COL14A1, MYOF, TUBB, GPC3, DPT, VDAC1, IGFBP7, SLC25A12, HLA-A, CPT1B, TNNT2, CD163, ANXA2, LILRB1, GPD1L, ADAR, PHYH, ISG15, HLA-DPA1, HLA-DRA, GOT1, SERPING1, ENO1, HLA-B, ACTG1, POSTN, HTRA1

Column: JCSM-12-209-s007.xlsx-Comparison_with_Capitanio_et_al-Official_Gene_Symbol
Caption: identified dysregulations being 46 (|log2FoldChange| ≥ 0.4 and adjusted P value ≤ 0.05, Figure **S6**)  Table S6. Supporting Information  Click here for additional data file
Genes (214): ETFB, TTN, ALDOA, HSPG2, ATP5F1A, CASQ1, HRC, ACAA2, AGL, CKM, PEBP1, IGLL5, MYH7, AMPD1, HADHA, ORM1, MSN, COL6A2, GSTO1, RPSA, WDR1, MYH9, FGG, HBD, CAND2, MYL1, SPTB, HSPE1, PDLIM7, GYS1, PLIN4, HSPD1, SLC25A11, COL2A1, MYBPC2, ATP5F1C, PDHA1, JPH1, CYB5R3, MIF, MDH2, VIM, YWHAB, CYC1, PREP, C3orf49, ECH1, IDH3A, OGN, PSMB2, NR2C1, ACTN3, C4B, COL1A1, VDAC3, PRDX5, MYL4, COX5A, TPM1, COL6A3, CDH13, CYB5R1, UQCR10, MYH1, CMBL, ACTN2, FLNC, HBG2, COX6B1, CALM2, VCP, PLEC, EEF1A2, OGDH, PDIA3, CRIP2, TNNC2, SOD1, MYOM2, RPL30, FLNA, ATP2A1, COL6A1, MYH3, YWHAQ, ANXA1, ASPN, LAMC1, SERPINA3, EPHX1, ZEB1, YWHAZ, MYOZ1, APOH, PGAM2, OBSCN, MYL6, CAP2, HBE1, GPD1, AHNAK, GPT, HHATL, AIFM1, TMT1A, HAGH, SLC25A4, CA2, COXFA4, TPI1, GOT2, MYOM3, LGALS1, MYOM1, RTN4, MYOT, HSPA1B, MYO1A, SLC4A1, PYGM, NEB, HSPB6, PPIA, SERPINA1, FBN1, ENO1, GPD1L, PACSIN3, CD36, IGL, RPS5, HSPA9, PGK1, SRL, HP, APOA1, NAP1L1, LDHA, ACAT1, CSRP3, TTR, GSTP1, TF, DCN, ANXA11, EHD2, NDUFS4, FABP3, MYH8, LUM, UQCRC2, HPX, RPLP1, HBB, ADH1B, EEF1G, SLC25A12, HSPB2, GSTM2, CASQ2, YWHAE, AK1, HINT1, ACO2, ECHS1, GYG1, FBP2, PXMP2, TNNC1, PADI2, DYSF, FGB, ARL6IP5, C3, ANXA2, TNNT3, BGN, SELENBP1, ENO3, CKB, AMDHD1, GLRX, FHOD1, LDHB, AKR1B1, ANXA5, AKR1A1, ACTC1, CKMT2, PDLIM5, MYH4, CA1, PFKM, TUBA1A, MYOZ2, MYPN, APOBEC2, ALDOC, CLU, CAPNS1, MYL2, COL1A2, LMNA, IFIT2, CRAT, A2M, PRELP, EEF1D, NSFL1C, TUBB, MCM3AP, VDAC1, TUBB4B, H2BC12

Column: JCSM-12-209-s003.xlsx-Feuil1-ACTC1
Caption: Q5® High‐Fidelity DNA Polymerase (New England Biolabs) and DMD Delta exon 52 primers (Table **S2**)  Table S2. Supporting Information  Click here for additional data file
Genes (12): SGCA, MYH3, MYOG, ATP5F1A, ITGA7, PCNA, CCN2, DES, MYOD1, ATF4, CKM, TTN

Column: JCSM-12-209-s006.xlsx-mRNAs_Myogenesis-Gene; JCSM-12-209-s006.xlsx-mRNAs_Phenotype-Gene
Caption: point, together with gene ontology enrichment analyses (Figures 1B, 2A, S1B, and S1C; Table **S5**)  Table S5. Supporting Information  Click here for additional data file
Genes (521): SDHAF3, MT-CYB, MYL11, COL5A3, ACTA1, NOTCH1, OBSCN, HESX1, VCAN, POSTN, HES1, COL6A1, MYH8, MSGN1, FZD6, SIX1, NDUFB4, CAMK2G, COL6A2, FN1, MYO18B, UQCRFS1, P4HTM, SCX, SCO2, NDUFB11, NDUFAF6, BMP4, TBXT, ACTC1, SUCLG1, COL4A6, SCO1, P4HA2, CABIN1, ACOX3, NDUFAF3, SMAD4, NDUFA10, COX7B, ATP5MC2, KIF7, PGLS, TBX6, CYC1, MYBPC2, NDUFS5, CCNB2, ITGA7, CDKN2B, DOK7, UQCR10, COL5A1, CKMT2, NDUFB9, UQCRB, LBX1, PAX6, UQCRQ, PAX7, TNNT2, MKX, P4HA1, ATP5MG, GLUL, MYOG, CALM3, TIMP2, TGFBR1, SP5, MT-ATP8, NDUFA11, SGCE, EN1, SEMA6A, FZD1, GATA4, OSR1, SOX5, ZIC3, CALM1, LHX3, SDHB, PLOD1, CHST11, GSC, NR2F2, AGL, DMD, COL5A2, MMP2, COX7C, EOMES, LAMA2, ATP2A1, COX4I1, CACNA1H, SMAD5, CRK, SP1, ALDOA, ATP5IF1, IGF2, UQCR11, ZIC2, SLC8A3, COX15, COL6A3, NDUFB2, ATP10D, PAX9, TCF7, TRPS1, MET, CHRNG, LAMB1, ACOX1, SOX9, SORBS1, COL17A1, MYOT, COX6A1, ALX4, NCAM2, PAX3, NRARP, OGDH, COL1A2, CAV3, NDUFC2, SUCLG2, UQCRH, MYBPH, SNTB1, CACNA1G, TCF15, ATP5F1E, GYG2, TNNI1, NACA, GAPDH, COL18A1, SLC1A5, SLC1A4, MT-ND6, COX6C, COL16A1, P4HB, ZIC1, PAX8, PPP3CA, DLD, GLI3, CRKL, COL4A1, HOMER3, RPIA, NDUFAF2, SLC2A4RG, DAG1, CAMK2N1, MYL4, HK1, COL13A1, TPI1, CTTN, MYL3, NKX6-1, MT-ND2, PYGB, CDH15, CCNB1, NDUFAF8, MYH9, TP63, COL23A1, TGFBR2, MYPN, COL12A1, COX20, CKB, MEF2D, CDKN2A, WT1, HOXB1, CTNNAL1, EPHA7, NDUFAF1, COX10, RYR2, TIMP3, MYH7B, NDUFB10, OLIG2, CCNA2, LMOD1, RCAN2, ATP2A2, CRIPTO, SP7, MYL1, NDUFAF7, TNNI2, KIF27, CACNG1, PC, BCS1L, TMOD3, RYR1, SGCB, NDUFB1, IDH3G, MMP16, CERT1, GYS1, MMP14, SDHAF4, GBE1, COL8A1, CYP26A1, CDKN1A, MYL7, MT-ND4L, CHRNB1, MT-ND3, NDUFB6, SORBS2, PFKL, NODAL, COL21A1, COL27A1, COL4A2, COL7A1, HSPG2, SMO, MESP1, CCNF, NKX2-5, POU5F1, EGFL6, TCAP, PGAM1, ENO3, TNNC1, SORBS3, TPM1, CALM2, ATP5F1B, NDUFA9, PYGM, FOXG1, RCAN1, PITX3, COX7A2L, COX14, HAND1, PGAM2, TGFB1, SETD7, SOX6, CHRNA1, MYOZ1, PMPCB, SGCG, MMP11, MT-ND5, COX16, PDHA1, NDUFS1, PITX2, PPP3CC, SOX2, ATP5PB, ACTA2, NOG, ACO2, SLC2A1, NDUFA6, CNN1, TNNC2, CS, MYH15, UNC45B, HOMER2, NDUFS6, ACTG1, NDUFA12, G6PD, ACO1, MYH2, G6PC3, PAX2, MYH3, COX18, TPM4, ATP5MC1, CCND1, HK2, FGF8, CAMK2A, SLC6A8, FOXRED1, SNTB2, TNFRSF19, SUCLA2, MDH2, SGCD, CACNA1S, LRP4, SUFU, SLC2A4, GATM, MIXL1, SIX3, PTN, TNNT1, PFKM, MDH1, RAPSN, TRDN, MT-ND1, SDHD, NDUFB5, MYLK3, SLC2A10, LMOD3, CHRNB4, SMAD3, PGM2, COL11A1, CHRNA3, IDH3A, EPHA4, LHX1, GSK3B, SNTA1, LFNG, MESP2, COX11, COX6A2, CACNB1, MYOM1, SALL1, CACNA1C, HOMER1, MUSK, ATP5PF, NDUFA2, DMAC2L, PGK1, CHRNB2, MYH1, PGM1, CASQ2, ACHE, CHRND, MEF2A, GPI, ATP5F1A, ATP5ME, FOXD3, TPM2, MYOM3, NDUFA3, CDK2, ANGPT1, PPP3R1, SMAD1, STK36, DLST, NDUFB3, PDLIM3, COX6B1, CDH2, ATP5F1D, NDUFV3, COX7A2, NEB, NDUFA1, SNCA, UQCRC2, SOX10, CDX2, FBP2, ATPAF2, KDR, COX8A, COX5A, IDH3B, RPE, SGCA, CAMK1D, ISL1, GRB2, UQCC1, NDUFAF5, COL2A1, ATP5PD, CACNB3, SYNC, SDHA, CKM, GAMT, MEF2C, SSPN, MT-ATP6, MYOD1, COL9A3, MYBPC1, FBN1, FGF23, LEF1, CACNG6, UQCC2, EYA4, COL25A1, COX17, CACNG4, MYH7, HOXA10, PPP3CB, NEUROG2, PGD, ATP5PO, ACTN2, PTCH1, AGRN, PAX1, CHSY1, PKM, MYL6B, PFKP, SOX1, NDUFS4, SLC2A8, MYF6, NDUFA8, SDHC, MYLK4, CCN2, COL11A2, COX5B, SOX17, COL9A2, NDUFS8, RRBP1, CACNA2D1, COL1A1, PYGL, SMYD1, SLC2A3, PPFIA1, MYL5, DLAT, ITGB1, SLC2A11, HOXA9, C2, TNNT3, CCN1, LAMC1, PDHB, GAS1, NDUFS3, CAMK2D, ATP5MF, NKD1, GSK3A, ENO1, DES, CAMKK2, TKT, NDUFAF4, COL3A1, NDUFB7, COX19, FH, CER1, NEXN, NCAM1, COL14A1, NDUFAB1, SPP1, ATP5MC3, COL26A1, NDUFS7, MYH6, TTN, COXFA4, MYOM2, ATP5F1C, NDUFV1, CAMKK1, DTNA, BGN, TBX20, GLS, COL4A5, MYOZ2, ATP5MK, TMOD1, GYG1, NDUFC1, TALDO1, ATPAF1, MYH11, GLI2, PLOD2, CD34, COL19A1, TPM3, UQCRC1, ENO2, BPGM, NDUFA5, SMAD2, FOXA3, ACTN3, MT-ND4, NDUFS2, AFP

Column: JCSM-12-209-s006.xlsx-Proteins_Phenotype_D17-Gene_information
Caption: point, together with gene ontology enrichment analyses (Figures 1B, 2A, S1B, and S1C; Table **S5**)  Table S5. Supporting Information  Click here for additional data file
Genes (238): MEF2C, MYOM1, NEB, MYBPH, ITGB1, NDUFB9, SMAD3, NDUFS2, ATP5F1C, MYOM3, COXFA4, SMAD4, TNNI2, COX5B, CACNA1S, ATPAF2, NDUFA10, MYH6, ACTC1, PDHA1, SLC2A3, COX7C, MYBPC2, NDUFA9, UQCRC1, SUCLA2, UQCRFS1, OBSCN, NDUFAF3, ACO1, CDK2, MYL6B, PFKL, SDHA, ACO2, HSPG2, PGK1, CKB, COL6A3, ATP5F1A, DAG1, CASQ2, PMPCB, POSTN, TPM3, NCAM1, NDUFC2, SGCD, CACNA2D1, SMAD5, COX7A2L, AGRN, DTNA, PGM2, ATP5PB, FBN1, SORBS2, GLUL, PITX3, PYGB, ATP5ME, MEF2D, G6PD, TNNT3, UQCRB, NDUFS6, NDUFS4, SNTB2, HOMER3, GLS, ENO1, COX4I1, AGL, BGN, CTTN, LAMA2, UQCRH, COL18A1, TPM1, IDH3B, TNNT1, PGLS, PLOD1, CDH15, PPP3CA, ACOX1, ATP5PO, SCO2, ATP5IF1, RYR1, SUCLG1, TKT, MDH2, NDUFAF7, MYH3, CERT1, TPM4, COX6B1, ATP5F1E, PYGM, COL4A1, NDUFA5, COL12A1, PKM, NACA, PDLIM3, TPI1, COX5A, NDUFAF4, GYG1, MYH8, MYPN, MYL3, ACTA1, GYS1, ATP5PD, GSK3A, ALDOA, PPP3R1, MYBPC1, NDUFB10, DLST, TMOD3, MYL11, ATP5F1B, NDUFAF2, GBE1, TALDO1, FN1, COX6C, FH, NDUFS8, CCN2, GATM, SORBS1, SETD7, TNNI1, GRB2, PC, SUCLG2, PPP3CB, PFKP, LAMB1, DES, NDUFAB1, CKM, RRBP1, HK2, PGD, TNNC1, ATP5MG, MDH1, UQCC2, P4HA2, DLD, RPE, CRK, COL11A1, PGAM1, COL2A1, HK1, SLC1A5, ATP2A1, SNTB1, COL5A2, COX7A2, TPM2, COL5A1, FOXRED1, COL6A2, MMP14, ATP5F1D, MYO18B, MYH2, NDUFAF1, COL6A1, NDUFV1, OGDH, NDUFS1, NDUFA2, CDKN2A, BCS1L, PGM1, NDUFA8, NDUFS3, GPI, ATP2A2, COL1A1, ATP5PF, UNC45B, GSK3B, DLAT, UQCRQ, COL3A1, MYH9, NEXN, NDUFB4, SMYD1, PYGL, COL1A2, NDUFS5, SNCA, SLC2A1, ACTN2, MYL4, PFKM, LMOD3, P4HA1, RPIA, CRKL, SCO1, SORBS3, TNNC2, GAPDH, COL4A2, ACOX3, MYL1, P4HB, UQCRC2, LAMC1, PLOD2, TTN, MYOT, CYC1, ENO3, CALM1, TMOD1, PPFIA1, NDUFS7, MYOZ2, UQCC1, PDHB, MYH7, CS, SDHB, TNNT2, CAMK2D, IDH3A
